Paper: PMC10806268 (part 148 of 167)
Source: Rummagene, which extracts columns of genes from supplementary tables. Genes are given as human symbols even where the study used another organism, and not in the table's order.

Column: mmc5.xlsx-h_all_v2022_1_Hs_symbols-Unnamed_941
Genes (161): ABCC1, ACTL6A, ADAM17, AHI1, AIFM1, ALKBH5, AMIGO1, ARID4A, ASMTL, ATG13, BCL10, BORA, C5AR1, CARTPT, CCAR2, CCL5, CD34, CD47, CD6, CD80, CDC6, CDK1, CHMP3, CRLF3, DAGLA, DAZ4, DDR2, DEF8, DEFB103A, DLL4, DPM1, EMC7, EPHB4, ESRRA, FADD, FAR2, FBXW7, FGF23, FOXH1, FXYD4, GALNT12, GPR137, GSAP, H4C8, HDAC7, HS3ST3B1, IRX3, ITPRIP, KAT6A, KLHL42, KRTAP2-4, LHX3, MAPK11, MED1, MOB1A, MRPL40, MRPL41, MRPS21, MT-ND5, MYH9, NCOR1, NDFIP1, NEUROD1, NEUROG1, NME4, NOTCH1, NRP1, NTHL1, NTRK2, NUDT16L1, NUFIP2, OR2L5, OR5K4, ORMDL3, PABPC4, PAG1, PARN, PAX3, PAX6, PCK1, PCSK1, PCYT1B, PDE4B, PDGFB, PDZD11, PFKM, PGF, PHLDA2, PIK3R2, PLAA, PLGRKT, PLXNA2, POMK, POU3F1, PPFIA3, PPIAL4G, PPP5C, PRKAA1, PTCH1, PTGS2, PTH1R, PTPN13, PTPRA, PYY, RAB29, RASSF10, RPL38, RPS26, RPS4X, RXFP3, RXRA, RXRB, SAP30, SCYL1, SEMA5A, SENP2, SERPINE1, SLC10A1, SLC6A7, SLC9A3, SMARCA1, SMARCE1, SMYD3, SON, SP6, SPINK1, STAT1, STAT6, STAU1, STIM1, STYXL1, SUPT6H, TAF9B, TBPL1, TBX1, TBX6, TCEA1, TENT4B, TESC, TEX12, TFAP2A, TFDP1, TIA1, TLR3, TMSB10, TMSB4X, TPR, TRAF2, TRIAP1, TRIM21, TRIP4, TYRO3, URI1, VEGFC, WAC, WHR1, WRAP53, XK, ZDHHC13, ZNF598, ZPR1

Column: mmc5.xlsx-h_all_v2022_1_Hs_symbols-Unnamed_942
Genes (160): ABCC8, ABCG1, ABHD4, ACKR3, ACTG1, ADAMTS2, AGK, AK3, AQP12B, ATG12, ATP5PO, AUP1, BAIAP3, BAP1, BMI1, CABS1, CALM3, CALY, CBFA2T3, CCND2, CCPG1, CD164, CD63, CD86, CDC20, CDK16, CDK18, CNOT8, COA4, COL27A1, CRADD, CYRIB, DDR2, DNAJC30, DPM2, EPS8L1, GFUS, GRHPR, H4C2, HAMP, HERC3, HS3ST3A1, HSP90B1, IRX1, KIAA0753, LRRC52, MAP3K7, MAP9, MAPK9, MARCKS, MBL2, MBTPS2, MRPL38, MRPL40, MT-ND6, MYH10, MYO5A, MYOM2, MYOT, NCOR2, NEUROD2, NF1, NOS1, NOTCH2, NR4A2, NRP1, NTN1, NTRK3, NUB1, OR2G3, OR6C65, PAWR, PAX4, PDE4D, PDE8A, PDK4, PFN2, PI4K2A, PIK3IP1, PKD2, PKN2, POR, POU3F2, POU4F1, PPCS, PPIB, PPP2CA, PPP3CA, PREX2, PRKAA2, PSENEN, PSMD10, PTEN, PTK2, PTPA, PTPRE, PTPRF, RAB14, RAD54L, RASD1, RBBP4, RHBDD2, RIOK3, RPLP0, RPS27, RPS27L, RPS5, RUVBL1, RXRG, S1PR5, SALL1, SAMD9, SCD5, SGK1, SIAH1, SLC10A1, SLC10A2, SMARCA4, SNAI1, SOX2, SPAG9, SPINK2, SPSB3, SPX, SRSF5, STAT1, STAT3, SUPT4H1, SYNGAP1, TAF9, TASOR2, TBC1D24, TBX2, TCEA2, TCIM, TEKT3, TEX11, TFE3, TFR2, TIMP1, TLR9, TM9SF4, TNF, TOMM7, TRAF5, TSLP, TWF1, TYROBP, UBQLN4, USP35, VGF, VNN1, VPS4B, WASF1, WNT1, WNT10A, WNT16, XPO1, ZDHHC7, ZNF483

Column: mmc5.xlsx-h_all_v2022_1_Hs_symbols-Unnamed_943
Genes (162): ABCG1, ACTR5, ADAMTS1, AGPAT3, AGTRAP, AIM2, AK3, ALG9, AP3D1, ARHGEF2, ARMCX6, ASB2, ATP1A2, ATP2B4, BAG3, BET1L, BTF3, BTK, C5, CACNG7, CALM3, CCK, CCND3, CD46, CD48, CDK14, CDK5R2, CEP350, CPLANE2, DCDC2, DDR2, DOT1L, DPYSL5, DUSP16, ECSIT, EFHC2, ENPP1, FASTKD4, FBF1, FNBP1L, FNIP1, FOCAD, GZMM, H4C5, HEG1, HERC2, IGDCC3, IL33, INPP4B, JPH3, KIAA0586, KIF17, KIRREL1, KLHL8, KLK3, LIPG, LSM2, MAP4K4, MAPK10, MCU, MED12, MRPL17, MRPL36, MRPL38, MTR, MYO5A, NCAPD2, NCOR2, NEUROG1, NF2, NMD3, NOC3L, NOS1AP, NOS2, NPC1, NR2E1, NR4A2, OR2G2, OR6C68, P2RY12, PALM, PARD6A, PAX5, PBX4, PDGFRA, PDPK1, PHC3, PIAS4, PIH1D1, PLA2G1B, PLXNB1, POU3F3, POU4F2, PPBP, PPIAL4D, PPP2CB, PRKAR2B, PRKCQ, PRKD1, PRPF40A, PTPRK, PTPRN, RFT1, RHCG, RIPK2, RNF17, RNF185, RPL23, RPS28, RPS3, RPS6KB1, RUNX1, SAFB, SALL4, SARS1, SCGB1A1, SCRT2, SHISA8, SLC10A2, SLC11A1, SLC12A5, SLC6A8, SLCO1C1, SMAD1, SMARCB1, SMARCC1, SOCS1, SOX1, SOX9, SPHK1, SPINT1, SPTLC3, STAT2, STIM1, STON2, STRADB, SUPT5H, SURF1, SYBU, SYK, SYNGAP1, TBX5, TCF4, TCP1, TFRC, TGIF1, TIMP2, TMEM50B, TNFRSF11A, TNFSF14, TOP2A, TRAF2, TRPM4, UCHL5, VHL, VPS13C, VPS18, WAC, WNT3, WNT4, ZC3HC1, ZDHHC16

Column: mmc5.xlsx-h_all_v2022_1_Hs_symbols-Unnamed_944
Genes (158): ACTA1, ADAMTS20, AGPAT4, ATAD5, ATG5, ATG7, ATP5F1C, BARD1, BCORL1, BEST1, BTRC, C5AR1, CACNA1H, CALR, CARNS1, CAV1, CD28, CD53, CDK5R1, CDON, CES2, CLDN5, CPNE1, CRIPTO, CRLF3, CTR9, CYSLTR2, DACT1, DEGS1, DNAJA4, DNAJC27, DPP10, EFHD1, EID3, FADD, FGFBP1, FTHL17, GAL, GAL3ST1, GHRL, GPHRB, GPRC5C, H4C13, HERC1, HGS, HNRNPM, IGL, IL27RA, KIF14, LPIN3, LRP1, MAP2K6, MAP7D1, MAVS, MDK, MIEF1, MKS1, MOGS, MRPL34, MRPL36, MTRR, MVB12B, MYOZ3, NFATC1, NFATC4, NOG, NOS3, NSUN3, NUDT18, NUP58, OAS1, OR2C3, PAF1, PAM, PAX6, PDE5A, PDE6G, PDGFA, PDGFRB, PGF, PLAT, PLXNB3, POU3F4, POU4F2, PPP2R5A, PPP4C, PRKCD, PRKCZ, PRL, PTGER4, PTK2, PTPRO, RAB20, RBBP7, RECK, RNF220, RPS3A, RPS7, SAFB, SALL2, SEC22B, SEMA3G, SFTPA1, SHC1, SHMT2, SKAP1, SLAIN2, SLC12A1, SLC22A13, SLC44A4, SLX4, SMAD2, SMARCC1, SNCAIP, SOCS2, SOX13, SOX15, SOX2, SPMAP2, SPP2, STAT5B, STK3, STX17, SUFU, SUPT6H, SYTL2, TARBP2, TBX18, TBX3, TBX6, TBXT, TCTA, TDRD1, TESC, TFEB, TGFB1, THRA, TIMP3, TMEM150C, TMEM63A, TNFSF10, TP53, TRIM24, TRPC3, UBXN7, UFM1, UNG, USP14, VAMP2, WASHC5, WNT3A, WNT5A, YIPF1, YTHDF1, ZFP91, ZMAT3, ZNF248, ZNF417

Column: mmc5.xlsx-h_all_v2022_1_Hs_symbols-Unnamed_945
Genes (162): ACTL6B, ADAM17, ATP2A1, ATP5F1D, ATP7B, AVPR1A, BAX, BCL10, BPIFA1, BTRC, CALHM6, CCDC88A, CCKAR, CCND3, CCNP, CD40LG, CD58, CDC20, CDC25A, CDC73, CDK1, CEP41, CFLAR, CREB3L1, CRLF1, CUL4B, DCAKD, ELANE, ETNK1, FADS2, FCHSD1, FGF23, FNBP1L, FZR1, GPHRA, GPR68, GPX8, H4C7, HCN3, HEATR3, HES2, HNF1A, HOOK3, IGLL1, IL36R, IRS2, IRX4, KALRN, KIDINS220, KRTAP4-16, LAMA2, LIMA1, LPAR5, LRP6, MAP2K7, MECP2, MED22, MLXIPL, MMUT, MRPL32, MRPL34, MRPS14, MTRF1L, NAP1L1, NCLN, NFATC2, NFE2L2, NGF, OAS2, OR5V1, PARP6, PBX4, PCBD1, PCK1, PDE6H, PDGFB, PDGFRB, PDXK, PEF1, PGR, PHF14, PIEZO1, PLAUR, PMP22, POU4F1, PPARD, PPP1CC, PPP1R11, PPP2R5B, PRKCE, PRKCZ, PRL, PSPN, PTPRS, PXN, QKI, RBM4, REG3A, RETREG1, RIC1, RIMS2, RIPK2, RNF103, RNF125, RNF126, RNF168, ROCK2, RPS6KA1, RPS8, RPTOR, SALL1, SARS1, SATB1, SEMA4C, SH3BP5L, SIPA1, SLC12A2, SLC12A6, SLC4A4, SMAD3, SMARCC2, SMYD3, SOCS2, SOX3, SPAST, SPOCK1, STATH, STK4, TAF9B, TBC1D24, TBPL1, TBX3, TCF7L2, TCN1, TEK, TGFBR1, THAP11, THEMIS2, THRB, THSD1, TIMP4, TNF, TNFRSF10D, TNFRSF11A, TNKS, TPGS1, TPM1, TRIM46, TRPM2, TRPV1, TTC5, TWIST1, UIMC1, USP13, USP6, VAV1, VPS18, WDR13, WNT6, WWOX, ZNF106, ZNF304

Column: mmc5.xlsx-h_all_v2022_1_Hs_symbols-Unnamed_946
Genes (157): ACVR1, ADGRB1, ALDH1A2, ARHGEF7, ARID4B, ATP2A2, ATP2C2, ATP7A, ATXN1, BANF1, BBS2, BECN1, CACHD1, CAMK2D, CAV1, CBL, CCDC14, CCN6, CCND1, CCR2, CD36, CD44, CD59, CD74, CDC25B, CEP72, CEP76, CHPF2, CHST12, CLOCK, CNGB3, CYP7B1, DCAF1, DCUN1D2, DEDD, DYNLT1, ECRG4, ERAP1, ERBIN, FADD, FAM20C, FAS, FMNL3, FXR1, GPR108, GSTO1, GZF1, H4C14, HACD3, HDAC2, HNF1B, HP1BP3, IL36R, ITGB1BP1, KIF14, KLF10, KLF5, KMT2E, LRP5, MEAF6, MEF2C, MFAP5, MLXIPL, MRPL11, MRPL32, MRPL50, MTSS2, MVB12B, MVD, MYLK2, NAP1L4, NDRG2, NFIA, NFKB1, NMB, NR4A3, OR2B2, OR4F21, PAPPA, PCIF1, PCNA, PDE8A, PDGFRA, PDK2, PECR, PHEX, PIGX, PJVK, PLCL1, POU4F2, PPARA, PPM1B, PPP1R11, PPP2R3C, PPP2R5D, PPP3CB, PRKACA, PRLR, PTBP1, PTK2, PTK6, PTN, PURA, PYGB, REEP2, RHOJ, RNASE12, RPS6KA2, RPS9, SARS1, SERPINF1, SERPING1, SHROOM3, SIX1, SLC12A3, SLC35B3, SLC37A1, SLC6A9, SMAD4, SMARCD2, SOX4, SPAG6, SPIRE2, SPTAN1, SPTBN1, SPTBN5, SRC, SRCIN1, STK11, STX4, SUV39H1, TAOK3, TBC1D8B, TCN2, TERF2, THBS1, TMEM231, TNFAIP2, TNFRSF10C, TPR, TRIM14, TRIM15, TRIM33, TSC1, TUSC3, USP13, USP2, USP36, VAV2, VKORC1, VN1R1, VPS37C, WNT11, WNT3A, WNT7A, YTHDF1, ZNF107

Column: mmc5.xlsx-h_all_v2022_1_Hs_symbols-Unnamed_947
Genes (163): ADGRG6, ANGPTL8, ARID1B, ARNT, ARRB2, ATG16L1, ATP6V0C, ATP6V0E1, ATXN7, AVP, BANK1, BCL2, BCL7C, BECN1, BMI1, BRCA1, BSG, C1QBP, C2CD5, CAV2, CCN4, CCT3, CD38, CD47, CD63, CDC25C, CDC42, CHCHD2, CLIC6, CMTM6, CNTN5, COL18A1, CPNE1, CUL4A, DACT1, DBF4B, DDX43, DENND2B, DGAT1, DHDDS, DNAAF5, EIF2AK3, F2RL3, FGF18, FXR2, GNPAT, HAP1, HDAC7, HDAC9, HGS, HMGA2, IKBKB, IL17D, IL18R1, ILRUN, INPP5K, INTS13, JADE1, JAM3, KBTBD6, LARS1, MEFV, MELTF, MRPL11, MRPL9, MTDH, MVK, MYH7B, NABP1, NCBP1, NCOR1, NDUFB11, NFATC3, NFKBIA, NKX2-1, NLGN4X, NOD2, NOS3, NPLOC4, NPR1, NSG2, OAS3, ODC1, OGDH, OGG1, OR12D3, OVOL2, OXSR1, PAX7, PER2, POGLUT1, POLR1E, PPARD, PPP3CC, PPP6R3, PRDX2, PRKG1, PRKN, PRM1, PRNP, PSAP, PTBP2, PTCH1, PTPN6, PYGL, QKI, RAB11FIP3, RGS11, RPS10, RPS6KA3, RPTN, S100A14, SATB1, SCML1, SERPINF1, SH3RF1, SLC12A4, SLC14A1, SLC25A28, SLC26A6, SLC35H1, SLC44A4, SLC6A11, SLC6A20, SMARCE1, SOX5, SPAG6, SPPL2B, STK26, STXBP1, TADA2A, TAF10, TAOK1, TCF3, TCF4, TCTN1, TDG, TERT, TEX2, TMBIM4, TMBIM6, TMCO1, TMEM106C, TMEM14C, TNF, TNFAIP3, TNFSF18, TNNI3K, TRIM15, TRIM62, TSC2, TSPAN11, TUBGCP6, UBR5, UCHL5, USP10, VAPB, VCAM1, VCL, WNT7B, WRN, YTHDF2, ZEB1

Column: mmc5.xlsx-h_all_v2022_1_Hs_symbols-Unnamed_948
Genes (164): ABCC8, ABITRAM, ACOT1, ACOT13, ACTR6, ACVR1, AGGF1, ASXL3, ATP5F1A, ATR, BAK1, BBS4, BCAR1, BCL7B, BICD1, BIRC6, BRCA2, BTNL2, C2CD2L, CADPS, CAMSAP3, CBLN1, CCN4, CCNF, CDC25A, CDC27, CDC42BPG, CDK2AP1, CELSR1, CEP295, CFD, CHPT1, CRLF3, CRNKL1, CTNNBIP1, CUL4B, CXXC5, CYRIB, DAPL1, DDIT4, DPF2, EIF4E2, ELOVL7, EXOSC3, FBXL8, FBXO11, FBXW7, FEZ2, FGF16, GPAA1, GPRASP3, GSTO1, H2AB3, HAP1, HDAC3, HECW2, IFT22, IL1A, ING4, IRAK4, KBTBD6, LACRT, LCE1B, LDLRAD4, LTBP1, MAP3K5, MAVS, MCM8, MKKS, MOB1A, MPZL1, MRPL1, MRPL9, MYH3, NFATC4, NGF, NKX2-1, NPR2, NPY, NR2E1, NRDE2, NUCLEOLIN, OCIAD1, ODC1, OGN, OMG, OR4Q3, PAWR, PAX9, PBXIP1, PDK2, PEA15, PEPD, PEX26, PHOX2B, PINK1, PKNOX2, PLCG1, PLXNA4, PNPLA4, POU4F3, PPARG, PPBP, PRDX2, PRKAR1A, PRKDC, PRM2, PRRX1, PSMD1, PTAFR, PVALB, PYGM, RCC2, RGS9, RNASEH2B, RNF31, RPS11, RPS6KB1, RSF1, S100A1, SDC3, SERPINE2, SLC13A1, SLC15A1, SLC23A1, SLC6A12, SMAD5, SNCA, SNPH, SOX9, ST6GAL1, STK3, STXBP3, STYXL1, SYNJ1, TAF1, TBX1, TCF15, TCF7L2, TEK, TESMIN, TFAP4, THY1, TLR9, TM7SF3, TMEM38A, TNFAIP3, TNNI3, TRPM2, TRPV2, TSHR, TWF1, USP28, USP8, VAPA, VCL, VEGFA, VGLL1, VPS4B, VPS54, WDR76, XCL1, XPA, ZNF536

Column: mmc5.xlsx-h_all_v2022_1_Hs_symbols-Unnamed_949
Genes (162): ABHD6, ACOT6, ADAMTS9, AJAP1, AKIRIN2, ALX1, ANKRD53, ATP2A3, ATP4B, ATP5F1A, AXIN1, BAG5, BST2, BTG1, C5AR1, CA4, CAPN3, CATSPERG, CBX8, CCDC120, CCDC186, CCDC47, CCN3, CCNF, CD36, CD40, CD69, CDC23, CDK13, CDS2, CEP85, CRTAM, DNAH3, DNAJC28, DYNC2H1, ECHDC1, ENAH, FBXW12, FEZ1, FHDC1, FNIP2, FRMD7, FSCN1, GPR37L1, GSKIP, HDAC4, IFT88, IL1B, IQGAP1, IWS1, KCNK10, LACRT, LDB1, LRIG2, LRRC8A, LTK, MAGI1, MAML3, MAP3K20, MAPK1, MARF1, MEP1B, MRNIP, MRPL1, MRPS16, MYADM, MYH4, MYO1C, MYOZ2, NAF1, NBDY, NDUFV3, NECTIN1, NFE2, NGFR, NKX6-2, NOM1, NR2F2, NRP1, OPA1, OPHN1, OR4M1, P4HTM, PANK2, PAX2, PBX1, PDE3A, PDE4B, PDK4, PDPK1, PEF1, PGA5, PIAS4, PIN1, PINK1, PLK3, POU5F1, PPM1F, PPP3R1, PRDM1, PTK6, PTPA, REEP5, REST, RGN, RIMS3, ROCK2, RPS13, RPS7, S100A10, SANBR, SDCBP, SEPTIN4, SHC3, SINHCAF, SIRT6, SLC12A6, SLC15A1, SLC15A2, SLC1A1, SLC35F2, SLC6A13, SMAD6, SOCS3, SOX10, SSTR5, ST3GAL5, STK4, SYK, TAF2, TAF3, TAOK1, TAS2R38, TBX2, TCL1A, TGFA, THADA, TLE1, TMBIM6, TMSB4X, TNRC6C, TOMM7, TOP1, TP53, TP53INP2, TP73, TRIAP1, TRIM45, TRPV1, TSC1, TTC12, UBE3B, URI1, USP29, USP3, VEGFB, WASF1, XPC, ZDHHC13, ZEB1, ZMYND10, ZNF580

Column: mmc5.xlsx-h_all_v2022_1_Hs_symbols-Unnamed_950
Genes (164): ABHD17C, ACY1, ADGRG1, AGTRAP, ALG8, ANO1, ARHGEF10, ATRN, AZGP1, BAG4, BAIAP2L1, BAX, BAZ1B, BBS2, BCAM, BEND3, BNC1, BRDT, BUB1B, C21orf91, C3, CALM1, CCN4, CD58, CD74, CDC34, CDK5R2, CENPU, CRNN, ENPP1, FAIM, FASTKD4, FXR2, FZD4, GPRC5B, HERC5, HIP1R, IL1R1, IMPACT, KCNE2, KCNK4, KLC2, KRIT1, LAMTOR1, LEF1, LRTM1, LSR, MAP3K13, MAP3K14, MAPK3, MED1, METTL3, MFAP4, MIB1, MIXL1, MOB2, MRPL44, MRPS18C, MSR1, MTA1, MTMR1, MYH6, NAGK, NFE2L1, NHLH2, NKIRAS1, NPAS1, NRAS, NSUN3, OPRD1, OPRK1, P2RX4, PARVA, PBX2, PDF, PDGFA, PEG3, PGAP1, PGC, PICALM, PINK1, PKD1, PLG, POMP, POU5F1, POU5F1B, PPME1, PPP3R2, PRDM1, PRKAG2, PRKD1, PTGDR, RCSD1, RET, RIPK1, RNASET2, RNF213, RPL10A, RPS14, RPS9, RRAGD, S100A11, SAFB2, SAMD4B, SCRN1, SCYL2, SHISA5, SHTN1, SIX4, SLC15A2, SLC16A1, SLC1A1, SLC1A2, SLC30A3, SLC7A1, SLC7A5, SMAD7, SNRPA, SNX21, SNX4, SOX11, SOX13, SPRR2B, ST8SIA2, STK11, SYNGAP1, SYNJ2, TAF4, TBX20, TBX5, TBXT, TCAP, TCF12, TCF21, TENM2, TET1, TFE3, TGFB1, TLR1, TNF, TNFSF4, TOMM70, TP53, TPR, TREM2, TRIM33, TRMT112, TRPM4, TSC2, TTF2, UBE3B, UBE3D, ULK4, VAMP2, VEGFC, VNN1, VWF, WDR41, WDR44, WDR48, XRCC1, ZEB2, ZNF335, ZNF791

Column: mmc5.xlsx-h_all_v2022_1_Hs_symbols-Unnamed_951
Genes (159): ABCD4, ABHD17C, ACOX2, ACSS2, ACTL6B, AKIRIN2, ALS2, ANGPT4, ATP2A1, ATP2B1, ATP6V1H, C3, CAB39L, CAMK2A, CASTOR2, CCDC40, CCNT1, CD40LG, CD79A, CDC42, CDK5RAP2, CFLAR, CXXC4, DCLRE1B, DHH, DNASE2B, ERAP2, FBP2, FBXL19, GAB2, GATAD2B, GHRL, HRNR, IFT20, IL1RAP, IQCB1, JMJD4, KIF27, KIRREL3, KLF5, KLHL24, KRT39, LAMTOR3, LATS1, LY75, MAF, MAGOHB, MAPK7, MAPKAPK2, METTL3, MFRP, MGST2, MREG, MST1R, MYH7, NCKAP5L, NDFIP2, NFE2L2, NFX1, NKX3-1, NPEPPS, NUCKS1, OPRK1, OPRM1, P2RY1, PBX3, PDE4D, PDLIM4, PDPK1, PF4, PGK1, PHC3, PHOX2B, PIDD1, PIP4P1, PITHD1, PKD2, PLCE1, PLSCR1, PNPLA2, PPP2R5B, PRDM16, PSAP, PTGER1, PTK7, PUM1, RAB11B, RABGAP1L, RBFOX1, RBM26, REEP1, RFX3, RIF1, RNF123, RNF8, RPS13, RPS15, RSPRY1, S100A12, S1PR2, SEC22B, SEMA5A, SGPL1, SH3RF1, SIRT6, SIRT7, SIX4, SLC16A2, SLC17A1, SLC1A3, SLC30A4, SLC38A2, SLC7A2, SNRPB, SNX3, SNX6, SOCS5, SOX15, SPHK1, SS18L2, ST8SIA3, STARD3NL, STRADB, STX17, STX4, SUPT3H, TAF4B, TAF9B, TBL1XR1, TBX6, TCF15, TECR, TERF1, TFAP2A, TFF2, TGFB2, TLR2, TMIGD3, TNFSF14, TP73, TRAF6, TREM2, TRPC1, TRPM8, TSG101, USP37, UXS1, VAMP7, VANGL1, VIL1, WAS, WASL, WNK1, XRCC2, ZBTB39, ZFP36L1, ZMYM4, ZNF667, ZNF703

Column: mmc5.xlsx-h_all_v2022_1_Hs_symbols-Unnamed_952
Genes (157): ABI3, ACO1, ACOX3, ACTB, ADAM22, ADAM33, AKIRIN2, ANGPTL8, ARHGAP44, ASAP2, ASB5, ATG9A, ATP13A1, C2CD2L, C3AR1, C4A, CAMK2N1, CAV3, CBS, CBX2, CCNT2, CD1A, CD47, CD70, CD79B, CEP135, CEP57, CIITA, CNNM2, CNOT8, CTC1, CWH43, CYP26B1, DISP3, DLG5, DMRTC2, DOK2, DPEP2, DUS1L, DYNLL1, EEF1E1, EIF3L, ENPP1, EP400, EPN3, ERI1, FBXO48, FBXW7, FEZF2, FOXP3, FZD5, GBA2, GPHRB, GPR173, H2AC7, HEG1, HES2, HRK, IFNA1, IL17RD, IL1RN, INPP5K, IPPK, KLF13, LAT2, LGMN, M6PR, MAFG, MAP2K5, MAPK8, MCM3AP, MKKS, MRPL44, MTNR1A, MYH8, MYL7, NFIB, NLGN3, NLK, NME1, NPTX1, NR2C1, NSF, OPRM1, OSM, P2RX7, P2RY6, PALB2, PBRM1, PDGFB, PER1, PHB1, PHEX, PKIA, PKP2, POU5F1B, PRDM14, PTGER2, PTGES, PTGS2, PTPN1, RAB13, RAD23A, RBFOX1, RND2, RPS14, RPS16, RPS27L, RTN4, RTP3, S100A13, SCAF4, SGPL1, SLC17A1, SLC2A4, SLC34A1, SLC4A11, SLC8A2, SMARCA5, SNRPD1, SNX9, SOX12, SPAG9, SPRY4, SPTBN4, SRPRB, STIL, STYX, SUCLG2, TAF5, TBX1, TBXA2R, TCF20, TERF2, TFAP2B, TFPI, TGFBR2, TLR3, TMEM67, TRPC3, TTBK1, TTC17, TTK, TXN, UBE2Q1, UBE3D, UPF3B, VTN, WNK3, WNT3A, WRAP53, XCL2, XRCC4, ZBTB5, ZFP36L2, ZMYM3, ZNF639

Column: mmc5.xlsx-h_all_v2022_1_Hs_symbols-Unnamed_953
Genes (160): ANAPC5, AP3D1, APOBR, APPL2, ARHGEF7, ARSK, ATF3, ATP2B2, AURKA, AVPR1B, BBS4, BICDL1, BMP2K, BST2, C4B, CAB39, CAMP, CASP3, CCL28, CFAP44, CLSTN3, CRLS1, CROCC, DBF4B, DEFB104B, DGCR6, DMRTC1, DNAH17, DNAJC1, E2F8, EIF5A2, ELOVL6, FBXO38, FGD3, FKBP6, FZD9, GBA3, GLIS2, GLP2R, GLRX2, GPRC5A, GPRC5D, HKDC1, IFT57, IGSF9, IKBKE, IL2, IL23A, LRRC46, LSM2, MAFB, MAGEF1, MAP3K20, MAS1, MEAF6, MGA, MICB, MINPP1, MRPL33, MTMR3, MTNR1B, MYDGF, NFIC, NLGN4X, NME2, NPTX2, NR1H4, NR2C2, NR2F2, NSD2, OSTC, OVOL1, P4HB, PCDHGA8, PCDHGC5, PDGFRA, PDK2, PEX14, PGLYRP1, PIP4K2B, PIWIL2, PLA2G4A, PLCG2, PLXNB1, PON3, POU6F1, PPP1R10, PTGER3, PTN, PTPN2, RAB7A, RAD23B, RAD51, RBM22, RHEB, RPL23, RPS17, RRAGC, RTN4, S100A14, SCN8A, SERPINA1, SERPINB9, SIGLEC10, SKI, SLC18A1, SLC2A5, SLC34A1, SLC7A4, SMURF1, SNCAIP, SNRPG, SNU13, SOCS3, SP1, STRADB, STS, SUCLG1, SUFU, SV2A, SYK, TAF6, TAFAZZIN, TBC1D3, TBX22, TBX3, TCF21, TESK1, TGFB1, TGM2, TLR4, TMED9, TMEM135, TMEM259, TNFRSF6B, TNFSF14, TRAPPC4, TRPC4, TRPM4, TRPM7, TSC1, TYK2, UBE2J1, UPF3A, USP5, USP6, UTP14C, VAMP8, VPS37C, VRK3, WAS, WNT4, XRCC5, YARS2, ZDHHC11B, ZFAND2A, ZMYM6, ZNF219, ZNF512B, ZNF622

Column: mmc5.xlsx-h_all_v2022_1_Hs_symbols-Unnamed_954
Genes (158): ACSF2, ACTG1, ADAM17, AEN, AHI1, ALG1, ANAPC7, ANGEL2, ANGPTL1, ANO1, ARHGAP44, ARMCX3, AVPR1A, BCL10, BEST2, BIN2, BMPR1A, BTC, C19orf12, CABP2, CACNG7, CAPN1, CCDC181, CCDC88A, CD151, CD1B, CD74, CDKL3, COA7, DDX60, DEFB107B, DERL3, DMRTB1, DNM3, ENPP3, EPS15L1, ESPN, EXO1, EXOSC3, FADD, FGD6, FZD3, GDF5, GHRL, GJC2, GPRC5A, GTPBP1, H2BC26, HNF1B, IL23A, IL2RA, ISG15, KDM2B, KDM7A, LDAF1, LIMD1, MAGEC1, MAP1B, MAPK9, MASP1, MC1R, MIF, MLST8, MLX, MPPE1, MRPL2, MTA3, MTDH, MTMR2, MTPAP, MUC1, MYO19, MYOZ2, NAIP, NCF1, NFIL3, NLGN3, NME1, NME3, NOP10, NPY1R, NR1D1, NTRK1, NUP153, ORMDL3, OVOL3, P2RY6, PAFAH1B1, PCDHGC4, PDK3, PDLIM7, PDP1, PF4, PHF20, PI3, PIP4P1, PLAT, PLOD3, PMCH, PPARA, PPP3CA, PPP4R4, PSG1, PTGER4, PTPN3, RAB39A, RAB3A, RANGAP1, RLN2, RNF8, RPL23, RPS18, S100A16, SERPINB12, SERPINB13, SKP1, SLC18A2, SLC35A1, SLC5A5, SLC8A1, SMPD3, SNX1, SOCS5, SORCS2, SP2, SPATA2, SPATA22, SSNA1, STK11, STMN4, SUCLA2, TAF7, TAOK1, TBX2, TFAP4, TGFB1, TGFB2, THBS1, TMCO1, TMEM109, TNFSF10, TRIM15, TRPC5, TSC2, TYMS, UBE2B, ULK2, USP29, VAMP4, WDR54, WIPI1, WNT1, WNT3, YIPF2, YY1, ZBTB7B, ZDHHC4, ZNF674

Column: mmc5.xlsx-h_all_v2022_1_Hs_symbols-Unnamed_955
Genes (157): ADAM9, ALG12, ANKFY1, ARHGEF12, ARMC5, AURKC, AXIN1, AXIN2, BCL6, BCL7B, C5, CALR, CAMKV, CASTOR1, CD302, CD59, CDH1, CDK16, CEP85, CLSTN3, CREB3L1, CXCL9, DEFB104B, DMRTA2, DMRTC1B, DYNC2I1, DYNLL1, EEA1, FASLG, FEM1A, FEZ2, GAL3ST3, GALR2, GATAD2A, H2AC1, HDGFL2, IER5, IPO9, IRAK4, ITLN1, JPH2, KIF21A, KLK7, KRTAP5-8, LARP7, LEPROT, LHX2, LHX4, LRRC7, MAP3K7, MARCHF5, MARK1, MBIP, MC2R, MLXIPL, MRPL4, MTRF1, MUC4, NARS1, NCOR1, NDEL1, NFIX, NMI, NMT1, NOG, NOP2, NOX4, NR1H4, NR1I3, NR2F2, NTRK2, OTULIN, PCDHGB7, PCK1, PDGFC, PDK4, PDPK1, PER1, PFDN5, PGLYRP1, PHF10, PIGZ, PIK3CA, PLA2G3, PLCL1, PLEKHJ1, PNOC, PPARD, PPIAL4A, PPP1R9B, PPP2CB, PRKCD, PRLR, PSG2, PTGFR, PTPN1, RAB5A, RAP1A, RBBP6, REEP1, RFK, RGPD3, RNF185, RPS19, RRM2B, S100A2, SDAD1, SEMA5B, SEMA6A, SEPTIN7, SERPINA4, SESN2, SET, SLC11A2, SLC18A3, SLC66A1, SLC8A3, SNAPC5, SNX2, SNX6, SNX9, SP3, SPTBN4, STX16, TAF9, TAS1R3, TBCD, TBX5, TEAD1, TENT4B, TGFB1I1, TGFB3, THY1, TLR5, TNFRSF18, TNFSF18, TP53INP1, TRIB3, TRPC6, TSC1, TTI2, TYR, UMODL1, UNC119, USP10, USP6NL, UVRAG, WNT3A, WNT5A, WWOX, YTHDF2, YWHAE, ZDHHC11B, ZDHHC13, ZMIZ1, ZNF598, ZNF608

Column: mmc5.xlsx-h_all_v2022_1_Hs_symbols-Unnamed_956
Genes (155): ABCG1, ACTA1, ACTN2, ACVR1B, APIP, ARID4B, ASPSCR1, ATF4, ATG5, ATP8B1, AVPR1B, AXIN2, BAD, C5AR1, CA9, CAMK2B, CCAR2, CD3E, CD70, CD81, CDK17, CEP55, CLEC2B, CRTAC1, CTDSPL2, CYP26B1, DDX31, DMRTA1, DNAH3, DOLPP1, DPF3, DPM1, EDEM3, ENPP1, ESRP1, FEZ1, FZD1, GALNT10, GPCPD1, HAUS8, HGS, IFT80, IL17RD, IL2RG, IRF2BPL, ITGB1BP1, KIF16B, KLHL13, KLHL25, KMT5C, KNTC1, KRT38, LCMT1, LIMD1, LIME1, LOXL3, LPIN2, MAP2K1, MATN1, MC3R, MEAK7, MED15, MINK1, MMP3, MUS81, MUSK, MYOCD, NDC1, NDFIP2, NFKB1, NLGN2, NLK, NMI, NONO, NR1H4, NRCAM, NTRK3, NUDT16L1, OR1A1, OSGEPL1, OTUB1, PCDHGB6, PCNA, PDLIM7, PGLYRP1, PHB1, PIAS4, PIK3CB, PLCG2, POU3F1, PPARG, PPIAL4C, PPP3CB, PRKCE, PRLH, PSG3, PTGIR, RAB13, RAC1, RAP1B, RDX, RNF26, RPS20, RPS29, S100A3, SCAND1, SEMA5A, SERPINA7, SERPINB12, SERPINB5, SHQ1, SIRPA, SLC19A1, SLC1A4, SLC20A1, SLC4A9, SLC6A4, SLC6A9, SLC8A3, SLC9A1, SMARCAL1, SOCS3, SORL1, SP4, SPSB3, STX11, SVIL, TAF10, TARBP2, TBX6, TCF15, TEAD4, TFDP1, TGFB2, TGFBR1, TGIF2, TIAM1, TMF1, TNFRSF10D, TNFSF18, TRPM2, TSC1, TSC2, UBE2G2, USP8, VASH2, VASP, WASHC5, WNT7A, XAF1, XKR8, ZFYVE28, ZNF266, ZNF398, ZNF736

Column: mmc5.xlsx-h_all_v2022_1_Hs_symbols-Unnamed_957
Genes (154): ABHD6, AP5B1, APOO, ARHGAP17, ARHGEF10, ARRDC3, ATG9A, BARD1, BMP6, BMPR1B, BOK, BTG1, BTK, CACNA1F, CCP110, CD74, CDC25B, CHST11, CIAO1, CLDN5, CNOT4, COG5, CTU1, DEFB106B, DEFB107B, DPM2, DUOX2, EHMT1, EIF5B, ENPP3, EVL, FAM20A, FAM3B, FGFBP1, FNIP2, FOXL2, FZD1, FZD6, GHRL, HAMP, IL3, IL33, ITM2C, KALRN, KLF13, KLF4, KMT5B, KRT37, LACRT, LARP6, MAP2K2, MATN3, MC4R, MGARP, MINK1, MMP8, MRPS25, MTA1, MTMR4, NALF1, NCF1, NCF2, NDUFA1, NDUFA13, NEMF, NEUROG2, NFKB2, NLRP12, NOS3, NR0B2, NR1D2, NRGN, NRP1, NUP214, ODAD2, OR1D5, PARP10, PCDHGB5, PCK2, PDGFRB, PHB1, PIM1, PLG, PPP3CA, PRIM1, PRKAA1, PRKAG1, PROX1, PRR5, PSEN1, PSG4, PTCH1, PTPN2, RAB27A, RAC2, RAP1GAP, RELA, RIPOR2, ROBO4, ROCK2, ROR1, RPS21, RRAS, RRN3, S100A4, SAMD1, SAV1, SEC61A2, SELENON, SEMA6A, SERPINB11, SERPINB6, SERPINE2, SERPINF1, SFPQ, SLC20A2, SLC22A1, SLC25A1, SLC25A44, SLC41A3, SLC9A2, SMG8, SPAG9, SPATA7, SPOUT1, SRGAP1, STX10, SYCP1, TAF11, TAOK2, TBXA2R, TEAD3, TENT5C, TET1, TFPI, TGFBR2, TIE1, TLCD3B, TLR7, TNFSF18, TRIAP1, TRIB3, TRIM11, TRIT1, TSG101, TULP3, TUT1, TWIST1, UBE3A, UGT1A3, UPF3B, VDAC1, WNT10B, WNT11

Column: mmc5.xlsx-h_all_v2022_1_Hs_symbols-Unnamed_958
Genes (152): ACVRL1, ANTKMT, AP2A1, APPL2, ATP10A, ATP2B3, ATR, BARD1, BCL7A, BMP6, BMP7, BMPR2, BRSK2, BTC, BTG2, BTK, BZW1, C5, CAPZA3, CD1C, CD74, CD79A, CDADC1, CDK18, CEP63, CFLAR, CLEC3B, CLIC6, CNGB3, CPAP, CREB3L1, DCAF15, DEFB105B, DERL1, DGAT1, DLEC1, DNAAF2, DST, FBH1, FOXRED1, FZD4, FZD7, GDPD2, IFT140, IKBKE, IL4, INPP4B, INPP5K, KCNE2, KRT36, LATS1, LGMN, LGR4, LIMA1, MAP2K3, MAP3K13, MC5R, MDK, MMP9, MRPS7, NCF4, NDUFA13, NDUFA2, NEUROD6, NFKBIB, NKX1-1, NOTCH1, NOVA1, NRL, PAK1, PCDHA9, PCDHGB3, PCSK4, PDPK1, PHLDB2, PIK3CA, PIK3CD, PIP4P1, PITX1, PLEKHF1, PLP1, PODXL2, POFUT3, POU3F2, PPP3CC, PRDX1, PRKAA1, PRKAA2, PSG1, PTEN, PTH, PTPN6, RAB27B, RAC3, RAP1GDS1, RETN, RIF1, RNF8, RPS23, RSU1, RTRAF, S100A5, SCARB1, SERPINE2, SF3A2, SFRP1, SIRT7, SLC22A1, SLC22A2, SLC25A16, SLC25A37, SLC25A38, SLC30A5, SLC4A11, SLC9A3, SMTN, SPI1, SRPRB, STYXL1, SVIP, SYNGAP1, TAF12, TAOK2, TBX3, TCF21, TEF, TFB2M, TGFB2, TGM1, THBD, TLE6, TLR3, TMEM120A, TRAPPC12, TRIAP1, TSHZ3, TWF1, TWIST1, UBXN11, UCP2, UPF1, USP14, USP49, VDAC3, VPS13C, VPS13D, VPS18, VPS25, WDR11, WNT3A, WWOX, XBP1

Column: mmc5.xlsx-h_all_v2022_1_Hs_symbols-Unnamed_959
Genes (151): ACTN1, AMBRA1, ANXA8L1, APPL2, ARHGAP11B, ARID4B, ATG13, ATP8B2, AVPR2, B2M, BAK1, CACNB4, CACNG8, CAMK2G, CAPRIN2, CCDC134, CCR2, CD28, CD79B, CDC25C, CDK5R1, CDK5RAP3, CENPH, CHD7, CHMP5, CHMP7, CKMT1A, CLEC4C, CNOT9, COASY, DDIT4, DDX21, DIP2B, DYNC1LI1, EMCN, FEV, FNIP1, FUNDC2, FURIN, FYRD1, FZD8, GAL, GINS2, GMPS, GOLPH3L, GPRC5B, H4C3, HDAC4, IL4R, KAT14, KREMEN2, MAP1S, MAP2K5, MBOAT7, MCC, MDM2, MMP12, MTMR4, MYL7, NDUFA3, NEO1, NFX1, NHERF1, NOTCH2, NOVA2, NSUN2, NTF3, OR1E1, PAK1, PCDHGB2, PENK, PEX2, PIEZO1, PIGQ, PIK3CB, PIK3CG, PLA2G6, PLAC8, PLAGL1, PMCH, PPP1R11, PPP3R1, PRDM16, PRKCI, PSAP, PSG5, PSMF1, PTHLH, PUM1, PYCR3, RAB11FIP4, RAB33B, RAC1, RARA, REG3A, RESF1, RFPL1, RGN, ROR2, RPS25, RTF2, S100A6, S100A7, SCG5, SEMA7A, SERPINB8, SERPINE1, SFRP2, SH3RF1, SIRT6, SLC22A3, SLC22A4, SLC35F6, SLC6A20, SLC8A1, SLC9A5, SLIT2, SMAP1, SNAI2, SOCS2, SOCS3, SPARC, SPIB, SRSF1, SUPT20H, TACC1, TAF13, TCOF1, TFAP2A, TGM2, THBS1, TLR4, TLR8, TLR9, TNF, TP53INP2, TRIM8, TRPM4, TYMS, UBA3, UBE2C, UCP3, UNC5A, USP6, VIL1, VPS35, XG, YBX2, YES1, ZBTB2, ZNF160

Column: mmc5.xlsx-h_all_v2022_1_Hs_symbols-Unnamed_960
Genes (154): ABHD17C, ADAM15, ADAM17, AGBL4, APLN, APPL2, ARL8B, ARTN, ATP10D, ATP1A1, ATP6V0D1, BBS7, BCL11A, BPIFA1, BRK1, CACNG7, CASP3, CASZ1, CCAR2, CD207, CD4, CD46, CD81, CERS5, CFLAR, CHMP5, CPEB1, CPNE6, CXCR4, CYP26B1, DDR2, DEDD, DNAH11, DYM, ECE2, EDEM2, EPC1, EZR, FA2H, FGD3, FTMT, GGNBP2, GOLPH3L, HGS, HMCN1, IL5, ISLR2, KIF3B, KRT35, LDLRAD4, LOC102723407, MACROH2A2, MAP2K6, MAP3K21, MAP3K7, MDM4, MED30, MFRP, MID1IP1, MLXIPL, MNDA, MRPS34, MZT2A, NDUFA5, NEURL1, NFYA, NLRP2, NPM1, NTF4, OSBPL2, OTULIN, PAK1, PAWR, PCDHGB1, PDGFB, PDHX, PER1, PHF12, PIK3CD, PIK3R1, PLA2G10, PNOC, PPM1D, PPM1F, PPP3R2, PRDM15, PRIM2, PRKAA2, PSG3, PSG6, PSMD2, PTH1R, PTPN11, RAC3, RAD21, RARB, REC8, RIPOR1, RNASE2, RNF213, ROBO1, RPS27, RSRC1, RTEL1, S100A11, S100A7, SCARB2, SCX, SDK2, SELENOT, SEMA5A, SEPSECS, SERPINB9, SHISA7, SIX1, SLC10A1, SLC22A2, SLC22A5, SLC9A1, SMARCB1, SNTG2, SOCS2, SPAST, SREBF1, SRSF2, TBC1D5, TCTA, TESC, TESPA1, TEX10, TFAP2B, TGM3, THBS2, THY1, TMBIM6, TMEM163, TMSB4X, TNP1, TRPM4, TWIST1, TYMS, UBQLN3, UCN, UFD1, USP2, USP9X, VTA1, WAC, WWOX, YY1, ZNF304, ZNF580, ZNF814, ZNF853

Column: mmc5.xlsx-h_all_v2022_1_Hs_symbols-Unnamed_961
Genes (154): ACLY, ADGRG6, AFTPH, AP5M1, ARHGAP18, ARID4B, ARL8B, ASH2L, ATP13A3, ATP1A2, ATP2A1, ATP2B2, ATP2B4, ATP5F1B, AURKB, BMP7, BMPR2, BNC2, BNIP1, BOLL, CACNG6, CALM2, CAPRIN2, CARD11, CASQ2, CCN6, CD1D, CD3E, CD80, CDH1, CHD8, CRIPT, CRIPTO, CTDP1, CYTL1, DCTN4, DDIT3, DLL4, DUOX2, FBXW7, FXR2, GDPD3, GHRL, GTSE1, IL5RA, INPP5E, ITIH5, IWS1, KIAA0586, KIZ, KLHL24, LCE1C, LPGAT1, MACIR, MAP2K7, MEF2A, MET, MFSD2A, MOV10, MRPS15, MYH13, MYOZ1, NABP2, NANOG, NEURL1, NFYB, NSUN2, NYAP2, OR1E2, PAPLN, PARP9, PAX2, PCDHGA11, PDE4DIP, PFKFB1, PICALM, PIK3CG, PIP, PLEK, PNPLA8, PRDM14, PRG2, PRKACA, PRODH2, PRR16, PSG4, PSG7, PTH2R, PTPN11, PWWP3A, RANGAP1, RAP2C, RARG, RGN, RHOJ, RIPOR2, RNASE3, ROBO2, RS1, S100A7A, SBSPON, SCGB1A1, SCN1A, SECISBP2L, SEMA4C, SERPINB10, SERPINF1, SETDB2, SF3A2, SH3BGRL, SHISA9, SIDT2, SIRT6, SLC10A2, SLC10A7, SLC22A4, SLC26A4, SLC8A1, SLC9D1, SNAP23, SPAG9, SPP1, SREBF2, SRSF2, SRSF3, SYNJ1, TAF1, TBC1D2, TBL1X, TCHH, TFAP2C, TFPI, TIMP1, TMEM129, TNF, TNP2, TSPO, TYMS, UBA6, UBB, UBE2M, UFM1, UMOD, USP10, WAS, WDR41, YBX1, ZAP70, ZBTB4, ZBTB7A, ZCCHC8, ZDHHC9, ZNF726, ZP3

Column: mmc5.xlsx-h_all_v2022_1_Hs_symbols-Unnamed_962
Genes (153): ACTC1, ADIPOR1, ANTKMT, ARHGEF7, ARTN, ASAH2, ATP13A4, ATP1A3, ATP2A2, AUH, AZIN1, BBS7, BDNF, BEND3, BMX, BNIP2, CALM1, CCN5, CD1E, CD200, CDK12, CEP135, CHMP1A, CHMP6, CNNM2, CNTNAP1, CPTP, CYRIB, DDX27, DLGAP5, DNAJC3, DTL, EIF4A3, ERGIC1, FIBP, FMN2, FOSL1, FOXK1, FZD1, GHRL, GNB4, GNPTG, GOLGA6B, HAMP, IL6, INPP5K, KANSL3, KLHL1, MAEL, MAP3K13, MAP4K4, MCUB, MEF2C, MRPS2, MRPS9, MTDH, MTMR6, MYOM1, NDUFA6, NFYC, NGRN, NHERF1, NLN, NOG, NOL3, NPAS3, NPPA, NR3C2, NTRK1, NUP133, NUP98, NVL, OCIAD1, PAK3, PAX6, PAXBP1, PCDHGA10, PDZD7, PGF, PIAS2, PIDD1, PIK3R2, PITX3, PLK1, PMP22, POU4F1, PPP2R5B, PPP3CA, PRDX1, PRKAA1, PRKN, PSG6, PTGIS, PTP4A1, PTPN1, PTPN13, QDPR, QPCTL, RAC1, RAP1A, RARRES2, RNASE6, RPS6KA1, SART1, SCN1B, SEMA5A, SERPINI1, SESN2, SIGLEC5, SLC11A1, SLC16A1, SLC22A5, SNAI2, SOAT1, SOX6, SPSB4, SPTA1, SPTLC2, SRC, SRF, STK40, SUMO1, SYNJ2, TAF2, TAOK3, TBP, TCF7L2, TENT4B, TFAP4, TGFA, THBS4, THRA, TIMP2, TMEM43, TOX, TP53, TPD52L1, TRIM7, TRPM8, UBE2B, UBP1, UQCRC1, USP8, VIM, VPS53, WNT4, WNT5A, WWOX, XYLB, ZNF3, ZNF487, ZNF586, ZNF735

Column: mmc5.xlsx-h_all_v2022_1_Hs_symbols-Unnamed_963
Genes (151): ACTN2, ADGRB1, AGK, AMBRA1, ANAPC11, ANGPT4, ARHGEF2, ARTN, ATP12A, AVPR2, BCAR3, BCAT2, BMX, BNIP3, BTG1, CCN4, CD3E, CD86, CEP290, CHD8, CHMP4C, CPSF4L, CSNK1G1, CXCR4, CYP4F12, DCAF13, DNAJA3, ESX1, FMNL3, FZD4, GFPT2, H3C12, HOMER2, HP1BP3, IL6R, INPP5K, IST1, ITGA8, ITGB1BP1, KLHL12, LRSAM1, MATR3, MBD3, MBTPS2, MED15, MED16, MEF2D, MPL, MPO, MRPL40, MTMR3, MTMR7, MYOZ2, NDUFA7, NHLH1, NLGN3, NPL, NPTX1, NSMCE3, NTRK2, NUSAP1, NVL, OAS1, OR1G1, PAWR, PAX6, PCDHGA9, PDGFRB, PECAM1, PGR, PID1, PIN1, PKHD1, PLAA, PLEKHF2, PLXNA3, POU4F2, PRKACB, PRKCZ, PSG7, PSG9, PTPN2, PTPRB, PTPRC, RAB11A, RAB8B, RABEP1, RAC2, RAP1GAP, RAPGEF2, RB1, RDH11, RFX8, RGN, RNASEL, RPL26L1, S100A8, SCN2A, SDHAF2, SERPINB13, SERPINE1, SH3RF1, SHFL, SLC12A1, SLC34A1, SLC39A7, SLN, SMARCA4, SOX4, SPCS2, SPHK1, SPHK2, SPTAN1, SRPK1, STEAP3, TAF10, TBX15, TEAD4, TENT4B, TFCP2, THRB, THY1, TIMP3, TMEM109, TMEM214, TMEM59, TMEM79, TP53BP1, TPST2, TRAF2, TRAPPC14, TRIM56, TRPM7, TRPT1, TTC19, UCHL1, UCP1, UEVLD, UMOD, URAD, UROS, USP45, VAPA, VIP, WFDC8, WLS, WNT11, YEATS2, ZBTB16, ZNF562, ZNF674

Column: mmc5.xlsx-h_all_v2022_1_Hs_symbols-Unnamed_964
Genes (152): ACVR1B, ACVRL1, AGPAT3, ALKBH5, ANTKMT, ARID4A, ATP1A4, BAG5, BCL7C, BEST2, BIN3, C3, CALM3, CASR, CCDC91, CCNE2, CDC16, CDC50A, CHCHD3, CHURC1, CPLX3, CREG1, CROCC, CYP7B1, DAZAP2, DDX21, DLG5, DUOXA1, EIF4H, ERGIC3, F11R, FAM3B, FBP2, GATAD2A, GCM1, GPR158, GRHL2, HDAC3, HGS, HIP1R, IL6ST, INHBE, KDM1B, LAPTM4B, LATS1, LHX5, MEN1, MFRP, MRC1, MRPL19, MTA1, MTMR2, MTMR4, MTMR9, MXRA8, NCOA5, NDUFA8, NHLH2, NOX5, NPY5R, NR2F1, NSG2, OAS1, OAS2, PAK1, PARG, PAX2, PBX1, PCDHGA7, PCNA, PER1, PHB1, PICK1, PKHD1, PKIA, PLA2G1B, PML, PNP, POMC, PPME1, PPP1R11, PRKAA2, PRKACG, PRLR, PSG11, PSG9, PSMD12, PTGDS, PTN, PTPRC, PTPRF, RAC3, RAD23A, RARA, RNF146, RNF4, ROR1, RPS6KA3, RSF1, S100A9, SCG2, SCN2B, SCN4B, SERPINF1, SERPINI2, SKP2, SLC12A2, SLC18A2, SLC23A2, SLC25A23, SLC2A10, SLC35A5, SMARCB1, SOD1, SPTB, SRP9, SRPK2, SRSF4, STEAP4, STRADB, SUMO3, TBC1D19, TBCE, TCEA1, TCF21, TEK, TENT5A, TESC, TESPA1, TFDP3, TIA1, TIAM1, TIMP4, TM7SF3, TMEM175, TRAF6, UBE2L6, UBP1, UCHL5, UCN, UCP2, USF1, VASP, VPS53, XRCC1, ZAR1L, ZBTB26, ZC3HC1, ZNF598, ZNF706, ZNRF3, ZP2
